Gene lists read by software from the paper's tables and supplementary files (Rummagene). Names were converted to human gene symbols, whatever the organism studied; row order is not kept.

Genes (798): KAT2B ACOT8 PDE1C RPL27A RNF13 TAMALIN PPP2R2C JUNB RPA3 RDH10 ROCK1 MAZ YWHAE DCUN1D4 NAPRT PPP3CB MPZL1 STOML2 ACD ATP7A TMTC3 HGF LRRN4CL SNED1 DEUP1 EIF6 PKIB CEP350 MMP23B DRAP1 ATOX1 TM6SF1 PER1 CEBPD FOXN2 FUBP1 RGS7BP CEP135 ZMPSTE24 EFEMP1 SMYD5 RPL13 ARL5A MGST3 CD96 NSMCE2 YRDC CRHR1 NME2 FZD2 EIF3K ASB3 RAB12 PHLDA3 ITGA1 SYNGR1 TMEM14A ADGRG6 RAB24 ANGPT1 TMEM141 RPS13 PTGS2 HYI HIGD2A ANKRD50 CENPX RPL13A TMEM167A PTP4A1 FKBP11 CEP20 SERPINE2 UBQLN1 NDUFB7 RAB26 CDO1 UBE2D3 SFRP1 TMC8 TOR1AIP2 RFTN2 MRPL20 GNG11 CNN1 CARD9 SOAT1 MRPL12 LAMTOR4 MRPL27 PLEK ELN YAF2 ATPAF2 SNRNP70 PTCHD1 SELL HOXA7 POU2F1 FMN1 CRIPT CD302 CARNS1 CIDEC TOMM40 IFT27 TRMT112 PBXIP1 PURA UBALD2 SH2D4B TWSG1 CD320 CBLB SEMA5A TMEM101 ITM2B AURKAIP1 FUS CTSL STOM CD55 SLC2A13 CRACR2B NEDD9 EEF1D RARS2 SPRED1 CAMK1 SWT1 TMEM115 SLC38A6 ST8SIA1 CCND3 RPAP1 MAX MMP1 PYROXD2 CKAP2L BLOC1S6 SNCAIP P2RX7 NDUFA11 TENT2 SF3A2 NCAPG LHFPL3 PSMD5 DPH7 LGALS1 MEST SULT1A3 FABP5 HGFAC CCNYL1 PDXP HOXD1 TRAPPC2L SNRPB2 SV2B CDPF1 BCL7C BATF3 BUD31 SLC8A1 FABP3 TIMP3 CCNF LIMS2 S100A9 RPL18A SURF6 LMF2 NOX4 PRELP ARHGAP10 UCK1 FOSB NTHL1 ETNK1 SPTLC1 CHD1 RIMS3 CD151 EMID1 ECHS1 DGAT2 TSG101 LRRIQ3 BAG4 ATP5F1D C1QTNF2 RDH5 GAMT GADD45GIP1 LCN2 CD2AP TENM1 SLC25A39 RAMAC BRF2 MPST AHR RPL29 PTX3 DENND6A RRP1 ZNF10 CHMP2B TSR2 MMD IER3IP1 TRMT5 ORMDL1 TRIB2 SLC50A1 COX6B1 LRRC47 MISP3 ARL5B IL17RC ADAMTSL3 PTBP2 PGAM5 FASTKD2 PAK1 NEMF SH3GLB2 CSF1 GNPTAB LRRC24 CCL2 ESF1 NRG1 NENF TNFRSF21 METRNL ATP11C FAM199X DDX47 MMP3 ETV1 TMED9 ORC2 ZC3H12D MGMT STAC BDKRB2 GADD45A MB21D2 RPS16 NUDT22 PDCD10 SERINC2 ISG15 APOE NDUFA8 COPZ2 DUSP1 LIPE EFEMP2 IL1R2 GAS1 PLEKHG4B RPS17 COQ4 PAOX DGAT1 GAS6 FBXW9 RPL7A UBL3 PTPN18 ACAD8 ISLR TPGS1 EGLN3 ECI1 CSE1L HOOK2 GPX4 CYP39A1 VNN2 DEDD MIB2 LMCD1 NADK2 STC1 PLIN4 ESCO1 ELOB ACTG2 GOLPH3L CORO1A TSEN15 DGCR6L SOCS4 COMMD2 IAH1 URM1 MT-ND5 GEMIN4 ACTR10 TMEM219 BMI1 HOXC8 BCAS4 HINT2 DEF8 RRP9 PPIG PABPC4L ATRX TGFB2 SNW1 SCN4B CYGB HSD17B14 SEMA3C SCO2 PLGRKT SCARA5 ST3GAL6 CAPN10 PCSK1 ARHGDIA ZBTB16 MSMO1 CCDC66 ORC4 ARG1 TAGLN PPDPF FPGT MRPL4 MRPL28 PIEZO2 SSPN ACAA1 FLCN TMEM33 GET3 NSMAF EXOSC3 TRIM9 UXS1 GTPBP3 RAD50 IFI44L MACO1 KATNBL1 P4HA1 TRAPPC5 TMED2 MDM2 ATP2B3 MVP POLR2E IFT25 POLA2 MMP11 ATP10D RGCC NDFIP2 TCEA2 FUT1 UBE2B GATD1 EFHD2 GJA1 ADGRG2 UBE2N MAPRE1 TRPC6 PLIN1 RANGAP1 PRDM2 SRGAP3 BTG3 ELL2 SLC25A10 CA3 MAOA CCN2 LMBRD2 EPM2AIP1 CHN1 CCN1 PCYT2 FLRT2 FLRT3 C1QTNF5 RNF187 CMTM6 AQP3 TMCO2 DUOXA2 TCTA ZNF511 TRAM1 NPM3 TACC1 NQO2 DHRS4 TPK1 SERF2 PTPA WDR36 RGS17 STRA6 RACK1 MTCH1 TRIP11 ERCC1 CXCL8 RCN3 TTLL3 DUS3L EIF3I TFPI2 CSPG4 COQ9 FOXD1 ARL14EP AKAP9 APOOL DNAJA4 ELK3 THAP5 TMED6 SAMD8 TMEM109 MRPS6 AZI2 CILK1 DHRS7 ALKBH4 KCNJ2 SGF29 TRPA1 RPS10 AP4M1 CAPN8 GASK1A LAMTOR1 AREG ENTPD7 SIVA1 EXT1 DNAI3 OGFRL1 ZDHHC2 ADAMDEC1 MGAT3 DDT DSEL GOLGA4 VKORC1 RABAC1 NOXRED1 RGS5 MRPL57 BEND7 MORF4L1 TSPAN12 NDUFS7 ALDH1A1 SNX6 ARHGAP6 RBM7 PKP3 CBFB LPIN3 ISOC2 PRDX4 CTU1 RNFT1 LRFN4 PTPRN MIF DECR1 PDXK GATAD1 PHB1 EVPL SMIM14 NSUN7 S100A1 U2SURP CCDC50 ARHGAP5 FOXO6 CIB2 REL ACADVL PIGF FGF18 RAP1B HTR1B GPX1 MAPK9 RAB6A C1QTNF3 GGPS1 STX7 MAP3K8 PCK1 STAMBPL1 GALNT16 ATP1B1 ORC5 TRARG1 TP53I13 UQCR10 RPS5 TANC2 SLC44A3 PYM1 NDUFA13 EIF4EBP1 NME3 CDH2 ARHGAP25 FAM13A RUBCNL S100A14 CAV1 CCNC MYL9 ARAP2 FAM111B DPM3 FLT1 FBXL17 RASGRP4 KCTD12 CCDC110 PWWP3B DEXI DNAJC4 SLC1A3 IL1A CUL5 CC2D2B TRIM54 YWHAZ FOS BOLA1 ME2 MLXIPL THBS1 TMEM205 EVA1B TMX1 DDRGK1 ARV1 MTFMT RSL1D1 ENTPD1 CCDC184 ETFB PRKAR1B SMN1 FOXL1 PCGF5 UBC KTN1 METTL26 SLC35A1 SLC44A1 ARRDC4 CEBPB UIMC1 MMP12 RPL18 NEO1 ATF3 API5 SMYD3 SNRPD2 TSLIG1 MXD1 ZNF292 PHGDH ECH1 CORO6 ACTA2 NDN TMEM230 GLTP RPS20 BARD1 MRI1 UBE2A CHCHD10 MLLT11 SYNRG COQ8A TLR3 EIF3E TMEM11 FAM107B PARP8 YIF1A SLC5A3 BCL7B HOPX UGDH CCDC167 EIF4EBP3 WRNIP1 THBD UFL1 IMP3 RC3H1 LVRN GREM1 GINM1 RPS14 SUMO1 YIF1B RPL10 RHOD SMC4 ZBTB25 SLC7A11 AMDHD2 CHID1 OGN RHBDL1 SMC6 CCDC137 PHTF1 WFDC1 DPP7 MYC MAN2C1 ALDH3B1 LEPROTL1 ABCC4 VPS26A NME7 MAP9 USP1 CDC20 CHCHD5 KLB EPN1 CCIN ATG4C SPRY4 RPS15 ANAPC2 SERPINB2 EMP3 FKBP4 ANKRD12 RCAN1 TWIST2 WNT5A EDF1 TBL1XR1 CCDC88A RGS4 BRMS1 RBMS3 DUSP4 PDGFRA HSCB WDR13 CYP27A1 DMXL1 VCAN GSDMD EREG NBL1 RPL36 RPL8 UAP1 CLDND1 TTC14 CENPE RAB2B LOXL4 ELOF1 PAFAH1B2 NME1 RILPL2 GGH IGFN1 CAVIN3 ANAPC11 QSER1 CDC42EP5 PGLYRP2 CFAP36 GLRX5 PLIN2 VAMP4 TFPI LRRC58 MAP10 N4BP2 SLC9A7 ARID4A MOCS2 ZNF414 RPLP2 BMPR1A PIGW HPS6 CXCL2 COL11A1 RELL1 ERI1 TSNARE1 CDH6 IFIT3 VPS37A GALK1 LEMD2 RNF217 LHPP OSBPL5 PHKG2 JAGN1 RBM41 STK26 LMOD1 PAQR3 FKBP2 TIMM13 MCL1 UGT1A6 TPRA1 RPS12 LRRC8C MRPL24 DROSHA TRIM47 POFUT4 HLTF COBLL1 RPUSD1 GEMIN5 TRIQK PYCR3 SOCS6 KIF20B FBLN2 IL18 RPS19BP1 CCDC160 UBE2W CCS RESF1 ESM1 STUB1 RENBP RETSAT ST3GAL5 RPLP1 SH3BGRL2 HINT1 MYBL1 OSBPL10 MYL6 POLR2L UHMK1 RPL28 CDCP1 TIMP1 IMPDH2 IMPA1 EPS8 C1D ERO1A RRP7A RPS21 PCDH17 CD47 DLL3 IER5 MEI1 PPP2R5C TRH RPL37 HLX USP45 MTMR7 GJC1 ISLR2 RAB1B ACSF3 ID2 CFAP69 SLC12A9 MSL3
Column: 12864_2023_9382_MOESM3_ESM.xlsx-Sheet1-Unnamed_1
Caption: Additional file 3

Paper: PMC10230699
